Paper: PMC3335119
Source: Rummagene, which extracts columns of genes from supplementary tables. Genes are given as human symbols even where the study used another organism, and not in the table's order.

Column: pone.0032289.s001.xls-HV-Human-Protein_Symbol
Caption: **File S1**  Excel file containing the 1432 × 19 PPI adjacency matrix with human proteins in rows and HIV-1 proteins in columns. (XLS)  Click here for additional data file
Genes (1386): A2M, ABCA1, ABCB1, ABCB4, ABCC1, ABCE1, ACE, ACOT8, ACTA1, ACTA2, ACTB, ACTC1, ACTG1, ACTG2, ACTN1, ACTN4, ADA, ADAR, ADARB1, ADARB2, ADCY1, ADCY2, ADCY3, ADCY5, ADCY6, ADCY7, ADCY8, ADCY9, ADORA2A, AGFG1, AGFG2, AICDA, AIFM1, AIMP1, AKT1, AKT2, AKT3, ALB, ALG13, ALOX5, ALPI, ALPL, ALPP, AMD1, ANXA2, AP1B1, AP1G1, AP1G2, AP1M1, AP1M2, AP1S1, AP1S2, AP1S3, AP2A1, AP2A2, AP2B1, AP2M1, AP2S1, AP3D1, AP3M1, AP3M2, APAF1, APLN, APLNR, APOA1, APOBEC3B, APOBEC3C, APOBEC3G, APOE, APOH, APP, ARC, ARF1, ARF6, ARHGDIA, ARHGEF1, ARHGEF6, ARHGEF7, ATF1, ATF2, ATF3, ATF4, ATM, ATP6V1H, ATR, B2M, B3GALNT1, B3GALT1, B3GALT2, B3GALT4, B3GALT5, B4GALT1, B4GALT2, B4GALT3, B4GALT4, B4GALT6, BAD, BAG1, BANF1, BAX, BBC3, BCAR1, BCL11B, BCL2, BCL2A1, BCL2L1, BCL2L11, BCL6, BDNF, BID, BIRC2, BIRC3, BIRC5, BMP1, BMP2, BMPR2, BRCA1, BSG, BTAF1, BTRC, C1QA, C1QB, C1QBP, C1QC, C3, C4B, C5, C5AR1, C9, CALM1, CALM2, CALM3, CALR, CAMK1, CAMK2A, CAMK2B, CANX, CAPN1, CAPN2, CAPN3, CASP1, CASP3, CASP6, CASP8, CASP9, CAT, CAV1, CBL, CBX5, CCL1, CCL11, CCL2, CCL20, CCL21, CCL22, CCL3, CCL4, CCL5, CCL7, CCL8, CCNA1, CCNA2, CCNB1, CCNB2, CCNB3, CCNC, CCND1, CCND3, CCNE1, CCNH, CCNT1, CCNT2, CCR1, CCR3, CCR4, CCR5, CCR6, CCR7, CCR8, CCT4, CD14, CD151, CD180, CD1A, CD1D, CD2, CD207, CD209, CD22, CD247, CD27, CD28, CD33, CD38, CD3D, CD3E, CD3G, CD4, CD40, CD40LG, CD44, CD55, CD58, CD59, CD63, CD69, CD74, CD79B, CD80, CD81, CD82, CD83, CD86, CD8A, CD8B, CD9, CDC20, CDC25C, CDC37, CDC42, CDC6, CDH1, CDK2, CDK4, CDK5, CDK5R1, CDK7, CDK8, CDK9, CDKN1A, CDKN1B, CEBPB, CEL, CETN1, CETN2, CETN3, CFH, CFL1, CFL2, CFP, CHEK1, CHEK2, CHMP4A, CHMP4C, CHRNA1, CHRNB1, CHRNB2, CHST1, CHST10, CHST2, CHST3, CHST4, CHST5, CHST6, CHST7, CHST8, CHST9, CHUK, CIITA, CLCA1, CLCA2, CLCA4, CLDN1, CLDN5, CLDN7, CLEC4M, CLTC, CMKLR1, CMKLR2, CNP, CNTROB, COL1A1, COL1A2, COL3A1, COL4A1, COL4A2, COL4A3, COL4A4, COL4A5, COLGALT1, COLGALT2, COPB1, COPS6, CPSF3, CPT1A, CPT1B, CPT2, CR2, CREB1, CREB3, CREBBP, CREM, CSF1R, CSF2, CSK, CSNK2A1, CSNK2A2, CSNK2B, CTDP1, CTLA4, CTNNA1, CTNNB1, CTSD, CTSE, CUL5, CX3CL1, CX3CR1, CXCL1, CXCL10, CXCL12, CXCL8, CXCL9, CXCR3, CXCR4, CXCR6, CYBB, CYC1, CYCS, CYP27B1, CYP51A1, DCAF1, DDIT3, DDX1, DDX3X, DEFA1, DEFA3, DEFA4, DES, DFFA, DFFB, DHX9, DIABLO, DICER1, DMBT1, DNAJB1, DNAJB2, DOCK2, DPP4, DPT, DR1, DSTN, E2F1, E2F4, EDF1, EDN1, EED, EEF1A1, EEF1A2, EEF1D, EEF2, EGF, EGFR, EGR1, EGR2, EGR3, EIF2AK2, EIF2S1, EIF2S2, EIF2S3, EIF4E, EIF4G1, EIF5A, EIF5B, ELANE, ELK1, ELL, ELMO1, ELOA, ELOB, ELOC, EMD, ENDOG, ENO1, EP300, EPO, ERAS, ERCC2, ERCC3, ESR1, ESR2, EZR, F2, FAS, FASLG, FBP1, FBP2, FBXW11, FCAMR, FCAR, FCER2, FCGR1A, FCGR2A, FCGR2B, FCGR3A, FCGR3B, FCGRT, FEN1, FETUB, FGF1, FGF2, FKBP1A, FLNA, FLNB, FLNC, FLT1, FN1, FOS, FOXO3, FPR1, FPR2, FURIN, FUT8, FYN, G6PD, GAA, GABRP, GADD45A, GANAB, GANC, GAS1, GATA1, GATA2, GATA3, GBA1, GBA2, GBA3, GFAP, GH1, GLI2, GLRX2, GLRX5, GLT8D1, GLT8D2, GNAI1, GNAO1, GPA33, GPI, GPR15, GPX1, GPX2, GPX3, GPX4, GPX5, GPX7, GRB2, GRIN1, GRIN2A, GRIN2B, GRIN2C, GRIN2D, GRINA, GRM1, GRN, GSK3B, GSN, GSS, GTF2A1, GTF2A2, GTF2B, GTF2E1, GTF2E2, GTF2F1, GTF2F2, GTF2H1, GTF2H2, GTF2H3, GTF2H4, GTF3C1, GTF3C2, GTF3C3, GTF3C4, GTF3C5, GULP1, GYPA, GZMA, H2AB3, H2AC11, H2AC12, H2AC13, H2AC14, H2AC15, H2AC16, H2AC17, H2AC18, H2AC20, H2AC25, H2AC4, H2AC6, H2AC7, H2AC8, H2AJ, H2AX, H2AZ1, H2AZ2, H2BC11, H2BC12, H2BC12L, H2BC13, H2BC14, H2BC15, H2BC17, H2BC21, H2BC3, H2BC5, H2BC9, H3-3A, H3-3B, H3-4, H3C1, H3C10, H3C11, H3C12, H3C2, H3C3, H3C4, H3C6, H3C7, H3C8, H4C1, H4C11, H4C12, H4C13, H4C14, H4C2, H4C3, H4C4, H4C5, H4C6, H4C7, H4C8, H4C9, HARS2, HAT1, HCK, HDAC1, HDAC6, HDGFL3, HEXIM1, HEXIM2, HFE, HGF, HGS, HINT1, HIVEP1, HLA-A, HLA-B, HLA-C, HLA-DMA, HLA-DMB, HLA-DOA, HLA-DOB, HLA-DPA1, HLA-DPB1, HLA-DQA1, HLA-DQA2, HLA-DQB1, HLA-DQB2, HLA-DRA, HLA-DRB1, HLA-DRB3, HLA-DRB4, HLA-DRB5, HLA-E, HLA-F, HLA-G, HLTF, HMGA1, HMGCR, HMOX2, HNRNPA1, HNRNPK, HPSE, HRAS, HSF1, HSP90AA1, HSPA14, HSPA1A, HSPA1B, HSPA2, HSPA4, HSPA5, HSPA6, HSPA8, HSPA9, HSPD1, HSPE1, HSPG2, HTATIP2, HTATSF1, ICAM1, ID1, IDO1, IFI16, IFI27, IFI35, IFI44, IFIT3, IFNA1, IFNA16, IFNA2, IFNA7, IFNAR1, IFNB1, IFNG, IFNGR2, IFNW1, IGF1, IGF1R, IGFBP4, IKBKB, IKBKE, IL10, IL12A, IL12B, IL13, IL15, IL16, IL19, IL1A, IL1B, IL1R1, IL1RN, IL2, IL20, IL2RA, IL2RB, IL2RG, IL3, IL4, IL4R, IL6, IL6R, IL7, IL7R, ILF3, INPP5E, INS, IPO5, IPO7, IRF1, IRF2, IRF3, IRF7, ISG15, ISG20, ITCH, ITGA3, ITGA4, ITGA5, ITGA6, ITGAL, ITGAM, ITGAV, ITGAX, ITGB1, ITGB2, ITGB3, ITGB4, ITGB5, ITPA, ITPR1, ITPR2, ITPR3, JAK1, JAK3, JUN, KARS1, KAT2A, KAT2B, KAT5, KAT6A, KAT6B, KAT7, KAT8, KCNK3, KCNMA1, KCNMB2, KCNMB3, KCNMB4, KCNN1, KCNN2, KCNN3, KCNN4, KDR, KHDRBS1, KIF22, KIF2C, KIF4A, KIT, KLF9, KPNA1, KPNA2, KPNA3, KPNA4, KPNA5, KPNA6, KPNB1, KRAS, KRR1, LAMA2, LAMA3, LAMA4, LAMA5, LAMB1, LAMB2, LAMB3, LAMB4, LAMC1, LAMC2, LAMC3, LAMP1, LCK, LCP1, LDHA, LDHB, LDHC, LDLR, LGALS1, LGALS3, LIF, LMAN1, LMNA, LMNB1, LMNB2, LRP1, LRRTM1, LRSAM1, LTA, LTF, LYN, MACROH2A1, MACROH2A2, MADD, MAG, MAN1A1, MAN1A2, MAN1B1, MAN1C1, MAN2A1, MAN2A2, MAN2B1, MAN2B2, MAN2C1, MANBA, MANEA, MAP1A, MAP1LC3A, MAP1LC3B, MAP2, MAP2K1, MAP2K2, MAP2K7, MAP3K11, MAP3K14, MAP3K5, MAPK1, MAPK10, MAPK11, MAPK12, MAPK13, MAPK14, MAPK3, MAPK4, MAPK6, MAPK7, MAPK8, MAPK9, MARCO, MAX, MBL2, MDFIC, MDM2, MED21, METTL1, MGAT2, MGAT4A, MGAT4B, MGAT4C, MKI67, MKNK2, MME, MMP1, MMP2, MMP3, MMP7, MMP9, MNAT1, MOGS, MRC1, MRC2, MSN, MT1A, MT1B, MT1E, MT1F, MT1G, MT1H, MT1M, MT1X, MT2A, MT3, MT4, MTDH, MTOR, MX1, MYC, MYH10, MYH11, MYH13, MYH14, MYH6, MYH7, MYH9, NAP1L4, NCKAP1, NCOA1, NCOA2, NCOA3, NDRG1, NEDD4, NELFA, NELFCD, NELFE, NEU1, NEU2, NEU3, NF2, NFATC1, NFATC2, NFATC3, NFATC4, NFIC, NFKB1, NFKB2, NFKBIA, NFKBIB, NGF, NLRP1, NMT1, NMT2, NNAT, NOS1, NOS2, NOS3, NOTCH2, NOX1, NOX3, NOX4, NOX5, NPM1, NR2F1, NR3C1, NR4A1, NRAS, NUCLEOLIN, NUP153, NUP214, NUP42, NUP54, NUP62, NUP85, NUP98, NUTF2, OAS1, OAS2, OAS3, OCLN, OGG1, OPRK1, OPRM1, ORM1, ORM2, P4HB, PABPC1, PACS1, PAEP, PAFAH1B1, PAK1, PAK2, PAPOLA, PAPOLB, PAPOLG, PARP1, PARP4, PAWR, PCK1, PCNA, PCNT, PCSK1, PCSK5, PCSK6, PCSK7, PDCD11, PDCD6IP, PDE10A, PDE11A, PDE1A, PDE1B, PDE1C, PDE2A, PDE3A, PDE3B, PDE4A, PDE4B, PDE4C, PDE4D, PDE7A, PDE8A, PDIA2, PDIA3, PDIA4, PDIA5, PDIA6, PHKA1, PHKA2, PHKB, PIK3C2A, PIK3C2B, PIK3C2G, PIK3C3, PIK3CA, PIK3CB, PIK3CD, PIK3CG, PIK3R1, PIK3R2, PIP, PLA2G10, PLA2G12A, PLA2G12B, PLA2G1B, PLA2G2A, PLA2G2D, PLA2G2E, PLA2G2F, PLA2G3, PLA2G4A, PLA2G4B, PLA2G4C, PLA2G5, PLA2G6, PLA2G7, PLAU, PLAUR, PLCB1, PLCB2, PLCB3, PLCB4, PLCD1, PLCD4, PLCE1, PLCG1, PLCG2, PLCH1, PLCH2, PLCZ1, PLEC, PLIN3, PLS1, PLS3, PML, POLB, POLE, POLR2A, POLR2B, POLR2C, POLR2D, POLR2E, POLR2F, POLR2G, POLR2H, POLR2I, POLR2J, POLR2K, POLR2L, POLR3A, POLR3B, POLR3C, POLR3D, POLR3E, POLR3F, POLR3G, POLR3K, POMC, POU2F1, PPARG, PPBP, PPIA, PPIB, PPM1F, PPP1CA, PPP1CB, PPP1CC, PPP1R8, PPP2CA, PPP2CB, PPP2R1A, PPP2R1B, PPP2R2A, PPP2R2B, PPP2R2C, PPP2R3A, PPP2R5A, PPP2R5B, PPP2R5C, PPP2R5D, PPP2R5E, PPP3CA, PPP3CB, PPP3CC, PPP3R1, PPP3R2, PRF1, PRKACA, PRKACB, PRKACG, PRKAG1, PRKAG2, PRKAR1A, PRKAR1B, PRKAR2A, PRKAR2B, PRKCA, PRKCB, PRKCD, PRKCE, PRKCG, PRKCH, PRKCI, PRKCQ, PRKCZ, PRKD1, PRKD3, PRKDC, PRMT6, PRNP, PRRX1, PRSS1, PRSS2, PSIP1, PSMA1, PSMA2, PSMA3, PSMA4, PSMA5, PSMA6, PSMA7, PSMB1, PSMB10, PSMB2, PSMB3, PSMB4, PSMB5, PSMB6, PSMB7, PSMB8, PSMB9, PSMC1, PSMC2, PSMC3, PSMC3IP, PSMC4, PSMC5, PSMC6, PSMD1, PSMD10, PSMD11, PSMD12, PSMD13, PSMD2, PSMD3, PSMD4, PSMD5, PSMD6, PSMD7, PSMD8, PSMD9, PSME1, PSME2, PSME3, PSME4, PSMF1, PTBP1, PTBP2, PTEN, PTGES, PTGES3, PTGS1, PTGS2, PTK2, PTK2B, PTMA, PTPA, PTPN11, PTPN23, PTPRA, PTPRB, PTPRC, PTPRO, PURA, PXN, RAB11A, RABAC1, RAC1, RAC2, RACK1, RAD17, RAD18, RAD23A, RAD51, RAF1, RAN, RANBP1, RASGRF1, RB1, RBL2, RBX1, RDX, REL, RELA, RELB, RFC1, RFC2, RFC3, RFC4, RFC5, RHOA, RHOB, RHOG, RNF216, RNGTT, RPA1, RPA2, RPA3, RPA4, RPL3, RPL5, RPS6KB1, SART3, SAT1, SCGB2A1, SCGB2A2, SDC1, SDC2, SDC3, SDC4, SDCBP, SDHB, SELE, SELL, SELP, SEMA4D, SERPINA1, SERPINB2, SERPINE1, SERPING1, SF3B2, SF3B4, SFRP1, SFTPD, SGTA, SHC1, SHC3, SIRT1, SKP2, SLC1A2, SLC22A1, SLC22A2, SLC25A4, SLC35A3, SLC3A2, SLC5A1, SLC6A3, SLC7A4, SLC7A5, SLPI, SMAD2, SMAD3, SMAD4, SMAD6, SMAD7, SMARCA2, SMARCA4, SMARCB1, SMPD1, SMPD2, SMPD3, SMPD4, SMUG1, SNRPA, SNRPA1, SNRPB, SNRPB2, SNRPD1, SNRPD2, SNRPD3, SNW1, SOCS1, SOD1, SOD2, SOD3, SP1, SP110, SP140, SP3, SP4, SPN, SPTA1, SPTAN1, SPTB, SPTBN1, SPTBN2, SPTBN4, SPTBN5, SRC, SREBF2, SRF, SRP9, SRSF1, SRSF2, SRSF5, SRSF7, SSB, SSBP1, SST, ST3GAL1, ST3GAL2, ST3GAL3, ST3GAL4, STAT1, STAT3, STAT5A, STAT5B, STAT6, STAU1, STAU2, SUB1, SUMO1, SUPT4H1, SUPT5H, SYNPO, TAC1, TAF1, TAF10, TAF11, TAF12, TAF13, TAF15, TAF2, TAF4, TAF5, TAF6, TAF7, TAF9, TAP1, TARBP1, TARBP2, TARDBP, TBP, TBX21, TCEA1, TCEA2, TCEA3, TCERG1, TCF3, TCF4, TCF7L2, TERT, TFAP4, TFCP2, TFRC, TGFA, TGFB1, TGFB2, TGM1, TGM2, TGM3, TGM4, TGM5, TH, THBS1, THRA, THY1, TIMP1, TIMP2, TJP1, TJP2, TLN1, TLN2, TLR4, TMPRSS9, TNF, TNFAIP3, TNFRSF10A, TNFRSF10B, TNFRSF10C, TNFRSF10D, TNFRSF1A, TNFRSF1B, TNFSF10, TNFSF11, TNFSF13B, TNFSF14, TNIP1, TNNC1, TNNC2, TNPO1, TOP1, TP53, TP73, TPM1, TPM2, TPM3, TPST1, TPST2, TRADD, TRAF1, TRAF4, TRAF5, TRIM21, TRIM22, TRIM32, TRIM34, TRIM5, TSG101, TSPAN7, TUBA1A, TUBA1B, TUBA1C, TUBA3C, TUBA4A, TUBA8, TUBB1, TUBB2A, TUBB3, TUBB4B, TUBB6, TUBG1, TUBG2, TWF1, TXN, UBA1, UBB, UBC, UBD, UBE2D1, UBE2I, UBE2L3, UBP1, UGT8, UNG, VAV1, VAV2, VAV3, VCAM1, VCL, VDAC1, VDR, VEGFA, VIM, VIP, VIPR1, VPS28, VPS37B, VTN, WARS1, WASL, WEE1, WT1, XCL1, XPO1, XRCC5, XRCC6, YBX1, YWHAB, YWHAE, YWHAG, YWHAH, YWHAQ, YWHAZ, YY1, ZAP70, ZAR1, ZBTB7A, ZEB1, ZMYND8

Column: pone.0032289.s003.xls-All_Predictions-Human_Protein_Name
Caption: the predicted set. The complete set of predicted interactions is given in the additional **File S3**  Excel file containing the interactions predicted from HV matrix, from VH matrix and their union. (XLS)  Click here for additional data file
Genes (140): ABCE1, ACTA1, ACTA2, ACTB, ACTC1, ACTG1, ACTG2, ACTN4, AICDA, AIFM1, AP1G1, AP1G2, AP1M1, AP1M2, AP1S1, AP1S2, AP2A1, AP2A2, AP2B1, AP2M1, AP2S1, AP3M2, APOA1, APOBEC3C, APOBEC3G, ARHGEF1, BAD, BCL2, BCL2L1, C3, C5AR1, CALM1, CALM2, CALM3, CASP1, CASP3, CASP8, CASP9, CAV1, CCL3, CCND1, CCT4, CD1D, CD209, CD247, CD4, CD40LG, CD58, CD59, CD86, CDK9, CHUK, CREB3, CTLA4, CTNNA1, CUL5, CXCR3, CYCS, EEF1A1, ELANE, ELOB, ELOC, ERAS, EZR, FCER2, FURIN, FYN, GRB2, HCK, HRAS, HSPA5, HSPD1, HTATSF1, IDO1, IFNA1, IFNA16, IFNA2, IFNA7, IFNG, IKBKB, IL10, IL15, IL6R, IPO5, IPO7, IRF1, ITCH, ITGAM, ITPR1, KPNB1, LYN, MANEA, MAPK1, MAPK14, MAPK3, MGAT4A, MGAT4B, MGAT4C, NEDD4, NFKB1, NFKBIA, NOS3, NOX1, PAK1, PARP1, PLEC, PLIN3, PML, PPIA, PRKCA, PRKDC, PRMT6, PSMB4, RABAC1, RAC1, RAC2, RAD51, RAF1, RBX1, RNF216, RPS6KB1, SAT1, SLC35A3, SMARCB1, SMPD1, SOD2, SOD3, SP140, SRC, SRF, TFRC, TNFSF11, TNPO1, TOP1, TXN, VAV1, VIM, XRCC5, YWHAB, YWHAE

Column: pone.0032289.s004.xls-common-Human_protein
Caption: Excel file containing intersection of the predicted interactions by the proposed method and that by Tastan et al. [11] . (XLS)  Click here for additional data file
Genes (57): ACTA1, ACTA2, ACTB, ACTC1, ACTG1, AP1G1, AP1G2, AP1M1, AP1S1, AP2A2, AP2B1, AP2M1, AP2S1, BCL2L1, CALM1, CALM2, CALM3, CASP1, CASP3, CASP8, CASP9, CAV1, CCL3, CD247, CD4, CHUK, CREB3, CTNNA1, CUL5, ELANE, ELOC, FURIN, FYN, HCK, HSPD1, IFNG, IKBKB, IPO5, LYN, MAPK1, MAPK14, MAPK3, NEDD4, PAK1, PLIN3, PPIA, PRKCA, RABAC1, RAF1, SAT1, SRC, TNPO1, TOP1, TXN, VAV1, VIM, YWHAE
